Paper: PMC10603195 (part 9 of 12)
Gene lists read by software from the paper's tables and supplementary files (Rummagene). Names were converted to human gene symbols, whatever the organism studied; row order is not kept.

Column: DataSheet5.xlsx-DEGs_ontology-Unnamed_232
Caption: Click here for additional data file
Genes (32): AKIRIN2, C1D, CFLAR, E2F7, FASTKD4, FOXO4, FOXO6, GCLM, HSP90AB1, IGFBP3, IL6, IRF1, ITGA3, ITGB1, LAMB3, NOTCH3, OSBPL2, PI3, PKP1, PPP2R5D, PPP6R3, RAB35, RNF20, SNAP23, SON, SRPRA, TAF1, TFDP2, TGFB1, YWHAH, ZBTB17, ZBTB43

Column: DataSheet5.xlsx-DEGs_ontology-Unnamed_233
Caption: Click here for additional data file
Genes (30): ACTR3, ADAM8, ARRB2, CBX7, CDK6, CNBP, CYCS, DOCK9, DR1, FOXK2, FOXO3, GOLPH3, ITGA2, ITPR3, LY6D, MAPK8, MARK4, MRGBP, PGM3, PTPN11, RANGAP1, RSL24D1, SYNJ2, TNFRSF9, TRAF6, TRIM44, USP2, ZNF512B, ZNF516, ZNF792

Column: DataSheet5.xlsx-DEGs_ontology-Unnamed_234
Caption: Click here for additional data file
Genes (31): ACSF3, ACTR2, AKIRIN1, BIRC5, DNMT3B, DOCK6, DR1, E2F8, ERBB3, FKBP9, FOXO4, IL6ST, IRF6, IRX3, KRABD3, LAMB1, MAFK, MARK3, MSN, MYO1C, NFE2L2, NOTCH1, NRG1, PIK3C2A, PROC, RGCC, SOWAHC, UBE2E1, YWHAZ, ZBTB42, ZNF513

Column: DataSheet5.xlsx-DEGs_ontology-Unnamed_235
Caption: Click here for additional data file
Genes (30): ACSF2, ARFGAP3, BICD1, BRPF1, CBX6, CDK5, CEBPA, CNBP, FOXJ3, FOXK1, FOXO1, FOXO3, HAUS2, LCOR, MDM4, NAA30, NR4A3, NUP153, PMEPA1, PTPN12, RBM23, SLC27A2, SPOCK2, SQSTM1, UBE2F, VAPA, YWHAB, YWHAE, ZFP69B, ZNF790

Column: DataSheet5.xlsx-DEGs_ontology-Unnamed_236
Caption: Click here for additional data file
Genes (31): ADAMTS6, ARFGAP2, BAIAP2, BICRAL, CCNA2, CDK8, CEBPA, CREB5, DOCK5, ERBB2, FOXJ2, FOXJ3, GCLM, GSK3B, KLC1, KMT2A, LY6E, NFKB1, PRKAA1, RASGRF2, SLC2A8, SMAD4, SOCS3, SQSTM1, STK26, TGFB2, THOC3, TMEM115, TNIP2, VPS37C, ZBTB45

Column: DataSheet5.xlsx-DEGs_ontology-Unnamed_237
Caption: Click here for additional data file
Genes (29): ACADVL, AMACR, ARL8A, BAMBI, BCL2L11, BCL3, CBFB, CCNA1, CDC5L, CEBPB, COMMD10, CORO1A, CXXC5, DOCK8, FOXJ2, GLMP, HSP90AB1, INO80C, MAPK14, NFKB2, PDCD4, PLA2G4A, PTK2B, RSL24D1, TGFB1, THOC2, TNFRSF1A, YWHAQ, ZFHX3

Column: DataSheet5.xlsx-DEGs_ontology-Unnamed_238
Caption: Click here for additional data file
Genes (30): ARFGAP3, ARL4C, BCL2, CBX5, CDC25C, CDC5L, CUL9, DEGS1, DLG5, DLX5, DOCK9, GSK3A, GTF2E1, HDAC2, ISG20, KLF4, KPNB1, MAPK12, MED30, NEK7, NFE2L2, NFKB1, PPM1D, PPP6R1, RBL1, ROCK1, SNAP23, SPRY2, VHL, VPS37A

Column: DataSheet5.xlsx-DEGs_ontology-Unnamed_239
Caption: Click here for additional data file
Genes (31): ANAPC2, BARX2, CDK1, DLX6, DOCK7, ESPL1, FGF19, FOXO1, HDAC3, HNRNPAB, HSP90AB1, INO80D, KLF2, MAN1A2, MAPK13, NFKB2, NFKBIA, NTRK2, OSBPL1A, PPM1A, PRKAA1, PTPN6, RABGGTB, ROCK2, SMAD3, SOWAHC, THOC5, TNK1, VPS37B, YWHAE, ZNF429

Column: DataSheet5.xlsx-DEGs_ontology-Unnamed_240
Caption: Click here for additional data file
Genes (31): ARFGAP3, ARHGEF10L, ASXL1, CBX4, CD274, CDK2, CDK9, CUL1, CXCL8, CXXC1, GSK3B, GTF2E2, GTF2F2, KDM3A, KDM4C, KMT2B, MDM2, NTN1, OGA, PIK3CA, PPP6R3, RAB5A, RANGAP1, REST, SEPSECS, SMYD2, TBX2, TFDP2, TRIM38, YWHAB, ZBTB46

Column: DataSheet5.xlsx-DEGs_ontology-Unnamed_241
Caption: Click here for additional data file
Genes (31): ACADVL, ADORA2B, BCL2, CDK7, CLK3, CSF1R, CUL1, FOXK2, IL6, KLF7, LTBR, MLLT6, MTR, NF1, NRBP1, NUP50, PDCD4, PHF21A, RAD23B, RASGRF2, SLC25A1, SMARCD3, SMURF2, SPAG5, SPRY2, SRF, SRXN1, UAP1, YWHAG, YWHAZ, ZKSCAN3

Column: DataSheet5.xlsx-DEGs_ontology-Unnamed_242
Caption: Click here for additional data file
Genes (29): ACADVL, BCL2, BCL2L2, BET1L, BIRC5, CNBP, DAB2, DOCK8, FOXK2, FOXO4, FOXO6, GSK3A, KLF6, LMNB1, LRP6, MDM2, NRG4, PTPN6, RAP1B, SHC1, SSH1, THOC6, TNFAIP1, USP16, WFS1, YWHAH, ZBTB45, ZNF613, ZNF669

Column: DataSheet5.xlsx-DEGs_ontology-Unnamed_243
Caption: Click here for additional data file
Genes (29): ABL1, ACTR3, ARFGAP2, BCL2L1, BEND3, BIRC5, CDK9, FLCN, FOXK1, FOXO4, HSP90AB1, KLF5, LAMB1, LCN2, MAF, MDM4, PHF12, PORCN, PPM1F, RGCC, RND3, SNAP23, SOCS3, SPRY1, TERF2IP, TNFAIP8, TRIM33, UBR4, ZBTB48

Column: DataSheet5.xlsx-DEGs_ontology-Unnamed_244
Caption: Click here for additional data file
Genes (30): ACTR2, ALAS1, BCAR1, BTBD1, CDK8, CNOT8, CUL1, CXCL8, DOCK7, DSG2, E2F2, EPN2, FOXO3, ITGB1, LMNB1, MAFB, MLLT6, MSH2, NAP1L1, NUP54, PBXIP1, PTCH1, PTP4A2, RAP1A, SIN3B, SMARCAL1, TAF9, TCERG1, UBE2N, ZNF547

Column: DataSheet5.xlsx-DEGs_ontology-Unnamed_245
Caption: Click here for additional data file
Genes (29): ARHGEF10L, AVEN, BCL3, CCNK, CHMP7, CXXC1, DNM3, E2F3, EIF4EBP1, FHL2, IL7R, ITPR3, KAT6A, KRABD3, MEIS2, MLST8, NAA30, PIK3C3, PTPN2, PTPRE, RBBP4, RITA1, RND1, RTN4RL1, SRXN1, TAB3, TKFC, ZBTB45, ZKSCAN5

Column: DataSheet5.xlsx-DEGs_ontology-Unnamed_246
Caption: Click here for additional data file
Genes (28): BCL2L11, CXXC5, E2F4, EPOR, FGFR3, GTF2E1, ITGA5, KDM6B, LMNB1, LRP5, MAFF, MTR, NUP58, PIK3C2G, PRR5, PTPRB, RAB6A, SMARCB1, TAB2, TRAF3, TRAPPC6A, UBR1, VPS37C, YWHAQ, ZBTB10, ZNF317, ZNF425, ZNF628

Column: DataSheet5.xlsx-DEGs_ontology-Unnamed_247
Caption: Click here for additional data file
Genes (29): BIRC2, BMP2, CPAMD8, E2F7, FGFR2, FLCN, FOXK2, FOXO1, FOXO3, GPX2, GSK3B, HDAC9, HMGA2, JMJD1C, MCPH1, MEIS1, NOCT, PCTP, PIN1, PLA2G4A, RABEP1, SOCS6, TAB1, TNFAIP1, TRAF6, VPS72, ZKSCAN4, ZMYND8, ZNF436

Column: DataSheet5.xlsx-DEGs_ontology-Unnamed_248
Caption: Click here for additional data file
Genes (29): ABCC1, ACTB, ATXN1L, BIRC3, BIRC5, CAPN10, CCNC, CPA4, DBT, E2F8, FER, FOXK1, GTF2E2, KLC1, NFE2L2, PIK3C2A, PPM1F, RAB1A, RND3, RNF187, SIN3B, SLCO1B3, TBC1D4, USP36, VPS37A, XAF1, ZBTB12, ZNF302, ZNF799

Column: DataSheet5.xlsx-DEGs_ontology-Unnamed_249
Caption: Click here for additional data file
Genes (29): BRWD1, CDK6, CNBP, CXCL8, DCTN2, DNAJA2, EFHD2, ESR1, FOXO1, G3BP2, IGF2BP1, IKZF5, LMNB1, MLLT3, MLST8, NUP133, PIK3C2B, PPP1R15A, PRR7, RBBP4, RNF187, SKIL, SOCS3, SOX2, TOP1, TRAPPC6B, VPS37B, WDTC1, ZNF556

Column: DataSheet5.xlsx-DEGs_ontology-Unnamed_250
Caption: Click here for additional data file
Genes (29): ABL1, ACOXL, ANKRD28, ARFGAP3, BCL2L11, BIRC2, CCDC85B, CDK5, CELF1, DIS3, EPC1, FOXJ3, IL7R, KDM6B, MYH9, NCK2, NFKB1, PRKAA1, PTPN6, RAP1GAP, RBM25, RND1, RNF10, RNF4, RPS6KA3, SOCS4, SRC, ZNF503, ZNF554

Column: DataSheet5.xlsx-DEGs_ontology-Unnamed_251
Caption: Click here for additional data file
Genes (29): AURKA, BIRC3, BMP6, CALCOCO1, DNASE2, DVL3, EIF2B3, EIF4G2, EPC2, FLOT2, FOXJ2, GPX2, GPX8, HMGB2, IGF2BP3, KRAS, LRP6, MED30, RAP1B, ROCK1, SIN3B, STK24, TNFAIP8, YWHAQ, YWHAZ, ZKSCAN1, ZNF311, ZNF609, ZNF749

Column: DataSheet5.xlsx-DEGs_ontology-Unnamed_252
Caption: Click here for additional data file
Genes (29): ABCC1, AKAP8L, ANAPC2, BET1L, CCNL2, CDC5L, CPT2, DDX3X, DNAJB4, DRAP1, IGF2BP2, MAP2K7, MTA1, MYD88, NAA38, PLXNA4, POLD3, PPP2R5B, PTPRA, RAB4A, ROCK2, RPS6KA1, SEC22C, SIX1, SLC25A33, SOCS3, SPDL1, VPS72, ZNF429

Column: DataSheet5.xlsx-DEGs_ontology-Unnamed_253
Caption: Click here for additional data file
Genes (29): ACP6, ARFGAP2, ATG16L1, ATXN7L3, BCL2L1, BEND3, BMP4, CDC45, CDC73, CHMP7, CXCL1, DBT, DRD5, EIF2B2, EPC1, FHL2, KLC4, LBR, MAP2K6, NUP133, RAB1A, RBBP4, RPS3A, SMYD2, SNRPB, SRC, TBX2, TRIM44, ZPR1

Column: DataSheet5.xlsx-DEGs_ontology-Unnamed_254
Caption: Click here for additional data file
Genes (28): ACVR1, CCNA2, CYP2R1, DIS3, EFHD2, EFNA1, EIF4G1, EPN2, ESRRA, HSPB1, KLC3, LAMC2, MAP2K6, PAGR1, RBBP4, SEC22C, SEC23A, SOX9, SRF, STOX1, TP53INP2, TRAPPC1, UBE2S, YWHAG, ZKSCAN3, ZNF430, ZNF619, ZNF746

Column: DataSheet5.xlsx-DEGs_ontology-Unnamed_255
Caption: Click here for additional data file
Genes (28): CDC73, COPS2, CXXC1, DCTN6, DNAJC2, DNM3, ETFA, GFPT1, GPX8, HDAC2, LBH, LBR, NCK2, NFKBIB, NOTCH2, NR4A2, RAP1A, RBBP8, RNF20, SMARCC1, SOX4, TP53INP1, WFS1, YWHAH, ZNF503, ZNF613, ZNF669, ZNF782

Column: DataSheet5.xlsx-DEGs_ontology-Unnamed_256
Caption: Click here for additional data file
Genes (28): ABL1, ACTR3, ACVR1, ARPC5, BRPF3, CASP9, CCNA1, CERS3, DAB2, FLOT2, FNIP1, KMT2D, LRIG1, LRP5, NTRK2, PPP1R9B, PPP2R5B, RAB1A, SEC16A, SFMBT1, STK26, TKFC, TRAPPC6A, TRIM33, UBE2M, UHRF2, VHL, VPS72

Column: DataSheet5.xlsx-DEGs_ontology-Unnamed_257
Caption: Click here for additional data file
Genes (28): ABCC3, BCL2L11, CDK2, CNBP, CSF1R, CXXC1, E2F2, EEF2, EREG, FLCN, FNIP2, FURIN, IMPACT, ITGB1, MTA3, NCK2, PLEKHG3, RABEP1, RPS3A, RUNX2, SEC23A, SMARCAL1, SPDL1, TNFRSF10B, TRAPPC4, UFL1, ZFP69, ZNF547

Column: DataSheet5.xlsx-DEGs_ontology-Unnamed_258
Caption: Click here for additional data file
Genes (28): ACTR2, ADAMTS1, AHNAK2, BMP2, CCNA2, CCNK, CDK1, CERS4, CREB1, CXCL8, CXXC5, E2F3, E2F7, FOXK2, GFPT2, JMJD6, LBR, NFKB1, NOTCH3, PIDD1, RALA, SOCS1, TBC1D4, THAP1, TNFRSF10A, TRIM44, UBTF, ZKSCAN5

Column: DataSheet5.xlsx-DEGs_ontology-Unnamed_259
Caption: Click here for additional data file
Genes (28): ADAR, CASP8, CXXC4, DCTN2, DNAJC2, DNAJC7, E2F4, E2F8, FBXO32, FOXK1, GPER1, GPX2, HNRNPDL, KLF4, MAFB, PLEKHG1, QKI, RNF20, RUNX1, SMARCB1, TAF4B, THAP7, TMEM132A, TRAPPC6B, YAF2, YWHAG, ZNF425, ZNF792

Column: DataSheet5.xlsx-DEGs_ontology-Unnamed_260
Caption: Click here for additional data file
Genes (28): ABCC1, ATF7IP, BTBD1, C1D, CCNA1, CXCL1, FURIN, GFPT1, HNRNPAB, JAZF1, JMJD1C, LRP6, NFKB1, NFKB2, NKX3-1, NOTCH1, NR4A3, POLR2H, PPP1R12A, RB1CC1, SRC, SUB1, TAB1, TFDP2, TP53, VPS72, YWHAH, ZKSCAN4

Column: DataSheet5.xlsx-DEGs_ontology-Unnamed_261
Caption: Click here for additional data file
Genes (26): ACTR3, APLN, BCL7B, BUB3, CASP6, CCNC, CDK9, CLEC7A, CTDSP2, CXCL2, FBXO32, IMPACT, IRX2, MAP3K13, MYH9, PARD6B, PLA2G4E, RBM15, SP2, TAF15, TTL, VPS4B, ZFPM1, ZNF302, ZNF714, ZNF790

Column: DataSheet5.xlsx-DEGs_ontology-Unnamed_262
Caption: Click here for additional data file
Genes (28): ABL1, ACTB, BMPR1B, CASP3, CDK8, CNBP, CNOT4, CREB1, DNAJA4, DNASE2, EEF2, EIF5A, EPAS1, GOSR2, KMT2A, LMNB1, NCK2, NUP133, NUP50, PARD6A, PLEKHG3, POLR2L, SEMA4D, SH2D3C, SKIL, THSD4, YEATS2, ZNF713

Column: DataSheet5.xlsx-DEGs_ontology-Unnamed_263
Caption: Click here for additional data file
Genes (27): ACTR2, AKT1S1, ARL13B, CBFB, CDK7, CDK8, CLASP2, CNBP, COPS2, DNAJC7, EMILIN1, FBXO30, GOSR1, GPER1, HDAC7, HELZ2, IKZF5, KLF4, NAA38, OASL, PLA2G4A, PLEKHG5, SOCS4, THEM4, TRIB3, UBE2M, ZNF737

Column: DataSheet5.xlsx-DEGs_ontology-Unnamed_264
Caption: Click here for additional data file
Genes (28): ABL2, ARHGEF17, BCAS3, BLVRB, CDK7, CHMP7, CYP27B1, DENND3, DLX5, EPC1, FBXO31, G6PC3, GHR, GSK3B, HNRNPAB, IGF2BP1, IRX3, ITGAV, JMJD1C, MAFG, MAPK3, MLST8, PIK3CA, PLEKHG1, RAB21, TFDP2, TRIM16, ZKSCAN1

Column: DataSheet5.xlsx-DEGs_ontology-Unnamed_265
Caption: Click here for additional data file
Genes (27): ACOX2, BOK, CASP2, CASP8, CBL, CDK6, CRKL, CTDSP2, DLX6, DYRK3, EPC2, KLF2, KLF4, MAFF, NFKB2, NHLH2, PI3, PLEKHG6, PLXNA4, PPP1R12A, RAB26, SEC22C, SLITRK5, STN1, TERF2IP, ZFP69, ZNF710

Column: DataSheet5.xlsx-DEGs_ontology-Unnamed_266
Caption: Click here for additional data file
Genes (27): AGPAT3, ARHGEF16, ARPC2, BHLHE40, CCNL2, CCNQ, CHUK, COPS3, DCTN6, E2F3, EMILIN1, ETF1, GSK3A, KLF2, KLF6, KMT2B, MAP2K6, MAP2K7, NKX3-1, NUP50, PCBP1, RAB23, RBM15, RGCC, RRM2, THRAP3, VPS72

Column: DataSheet5.xlsx-DEGs_ontology-Unnamed_267
Caption: Click here for additional data file
Genes (28): AKT1S1, ARAP2, ATXN7L3, CASP3, CDK5, CDK6, CNIH1, CPTP, CUL1, DHX36, DNM1L, DTX3L, ESRRA, FBXL18, FYN, KLF10, MDM2, NUP133, NUP54, RAB1A, RAB21, RAB29, RAB6A, REST, SOX2, ST6GALNAC2, TBX2, TP53

Column: DataSheet5.xlsx-DEGs_ontology-Unnamed_268
Caption: Click here for additional data file
Genes (28): ACVR1, ARHGEF19, BLVRB, CASP1, CDK2, CDK5, COPS2, CYTH3, E2F4, EHHADH, EPAS1, FEM1C, FOXO6, HLTF, IFT57, IL36B, KLF11, KLF7, MAST2, NUP58, PLEKHG5, SEC23A, SOCS6, TAF7, UBA2, VEZF1, WEE1, ZNF782

Column: DataSheet5.xlsx-DEGs_ontology-Unnamed_269
Caption: Click here for additional data file
Genes (28): ARHGEF17, BOK, CDKN2AIP, CHTOP, CYTH2, DCAF11, EIF4E, FOXO4, HIVEP1, KAT7, KSR1, MAFK, MDM2, NAA16, PIK3C3, PIK3CD, PPP1R15A, PPP2R2D, PPP2R5B, RALA, RHEB, SLC15A4, SMARCC1, SP3, TERF2IP, TRIM62, ZFP90, ZNF619

Column: DataSheet5.xlsx-DEGs_ontology-Unnamed_270
Caption: Click here for additional data file
Genes (28): AAMP, ARHGEF18, BRPF3, CCNL2, CDK2, CERS2, CHUK, DCTN2, DCTN6, ETF1, FCHO1, FOXO3, ILK, LPIN1, MAP2K6, MDM2, MDM4, MSL1, NAA15, NF1, NSMCE3, PDCD4, PLEKHG6, STPG1, TBC1D8, UGGT1, ZBED1, ZBTB3

Column: DataSheet5.xlsx-DEGs_ontology-Unnamed_271
Caption: Click here for additional data file
Genes (28): ARHGEF16, BCOR, CDK1, CEBPB, DCAF13, FCHO2, KLF11, KRABD3, LPIN3, MBTD1, MCL1, MDM2, NAGPA, NRG1, NUP133, NUP54, PPP2R5A, SEC23A, SH2B3, SOX9, SP8, SRC, TAF2, TCF3, THAP1, TNFRSF10B, TNFRSF1A, TP53BP1

Column: DataSheet5.xlsx-DEGs_ontology-Unnamed_272
Caption: Click here for additional data file
Genes (26): ARAP2, DUSP16, EPHB2, GTF2E1, HDAC3, MDM4, MMP1, MNAT1, MXD1, NTRK2, NUP58, PPM1A, PPP2R5D, RAN, RNF20, SEC14L2, TENT5B, THAP7, TNFRSF10A, TRAPPC1, TRIM33, UBQLN1, USP42, VPS4B, ZBED4, ZNF658

Column: DataSheet5.xlsx-DEGs_ontology-Unnamed_273
Caption: Click here for additional data file
Genes (24): ARFGAP3, ARHGEF19, BTN2A2, CDK1, CYTH1, DHX36, DNAJC2, DUSP11, FBXO32, FGFR2, FOXO1, GOSR2, MMP3, NOP58, PPP1R15A, PTPN1, RAB5A, SMARCD3, SOX6, SUB1, TCERG1, TGFBR1, UTP11, ZBED3

Column: DataSheet5.xlsx-DEGs_ontology-Unnamed_274
Caption: Click here for additional data file
Genes (24): ATXN7L3, DCTN2, DCTN6, EGR1, GFI1, GOSR1, GTF2E2, HAX1, MDM4, MIER1, MVK, MXD4, NFKB1, PCDH7, PLAUR, POLR3GL, PPP2R5B, PPP2R5D, RANGAP1, RB1CC1, RSL24D1, SEC24B, TGFBR2, TRIB3

Column: DataSheet5.xlsx-DEGs_ontology-Unnamed_275
Caption: Click here for additional data file
Genes (25): ARHGEF18, BAIAP2, BTN2A1, CDK9, CEBPB, DENND3, GOSR2, HIVEP1, IRAK4, LDB1, MNAT1, MYD88, NFE2L2, NRG1, PPM1L, SAPCD2, SEC24A, SOCS3, SOX7, TFDP2, TLK2, WWTR1, YWHAZ, ZMYND8, ZNF710

Column: DataSheet5.xlsx-DEGs_ontology-Unnamed_276
Caption: Click here for additional data file
Genes (26): APLN, BCL2L1, BCL2L11, CBL, CCNQ, CEBPG, CKAP4, CNOT4, CNOT8, EGR2, EIF4G1, FEM1B, GALNT2, HDAC3, HSD17B12, IKZF5, ILKAP, IRF1, MMP9, PPP2R5A, SOX4, THRA, TNFRSF9, TRAF2, TRAF6, ZBED1

Column: DataSheet5.xlsx-DEGs_ontology-Unnamed_277
Caption: Click here for additional data file
Genes (26): ADRM1, AGPAT3, ARFGAP2, ARPC5, BIRC5, CDK8, CXXC1, FHL2, GALNT1, HIVEP2, HMGCR, MCFD2, MED30, NFE2L2, PPP1R12A, PPP2R5D, PTPN6, RPS3A, SFMBT2, SMARCD3, SOX2, TP53, XBP1, YWHAZ, ZNF516, ZNF775

Column: DataSheet5.xlsx-DEGs_ontology-Unnamed_278
Caption: Click here for additional data file
Genes (26): ARFGAP3, BCAR1, CDK7, CHUK, DCTN2, EGR4, EPAS1, FBXL18, FBXO32, HIP1R, HMGB2, ITGA6, LTC4S, OXSR1, PARN, PFDN1, PIK3CA, RAB21, RAD9A, SNX5, ST6GALNAC2, THAP1, TNFRSF1A, ZNF429, ZNF608, ZNF774

Column: DataSheet5.xlsx-DEGs_ontology-Unnamed_279
Caption: Click here for additional data file
Genes (26): AGPAT2, ARRB2, BIRC6, CHD3, CYTH3, DTNBP1, EEF2, EPC1, FBXL15, FOXF2, GFOD1, GOSR2, ITGB1, MET, OVOL2, PPM1B, PPP2R5B, RAD9A, RANGAP1, RNF2, SMYD2, TENT5B, TRIM33, ZBED3, ZBTB1, ZFP69

Column: DataSheet5.xlsx-DEGs_ontology-Unnamed_280
Caption: Click here for additional data file
Genes (26): AGPAT3, BCL11B, CDC73, CEBPA, CEBPG, CREB1, CYTH2, EGR1, FBXL12, FBXO30, HSP90AB1, IRF6, LCK, MAPK8, MMP9, NR2E1, PPP2R5A, PTPN2, RAB10, RGCC, RTF1, SOX9, THAP7, YWHAZ, ZKSCAN3, ZNF772

Column: DataSheet5.xlsx-DEGs_ontology-Unnamed_281
Caption: Click here for additional data file
Genes (26): ASXL1, BIRC5, BTRC, CDC73, CDK6, CDKN2AIP, CKAP4, CPNE8, CXXC1, EAPP, FCHO1, MAPK7, MYO1E, NFAT5, NFKB1, PIK3CA, PPP2R5D, PPP6R1, SELENOI, SS18L1, ST6GALNAC2, WWTR1, YWHAZ, ZNF669, ZNF714, ZNF771

Column: DataSheet5.xlsx-DEGs_ontology-Unnamed_282
Caption: Click here for additional data file
Genes (26): ABL1, ADAMTS1, ARFGAP2, ARRB2, BIRC2, CCNK, CDK5, CUL4A, DNAJB6, EAF2, EGR2, FBXO31, FCHO2, HMGCL, IRF2BPL, IRF3, LATS1, MYH9, NECAP2, OXSR1, PARN, PRKAA1, SOX7, ZBTB3, ZNF713, ZNF770

Column: DataSheet5.xlsx-DEGs_ontology-Unnamed_283
Caption: Click here for additional data file
Genes (26): CCP110, CEBPA, CEBPB, DSG2, DUSP16, EZR, FAM120B, FLCN, HAX1, LIF, NFKB2, OAS1, PIK3CA, PPP1R13B, PPP6R3, RAB10, RAB14, RABGGTB, RBBP4, RHEB, RNF2, SOX4, UBQLN1, XBP1, ZBTB2, ZNF547

Column: DataSheet5.xlsx-DEGs_ontology-Unnamed_284
Caption: Click here for additional data file
Genes (26): CCNC, CDIPT, CDK2, CYTH1, EGR3, GFOD1, GTF2A2, KIAA1549, LATS2, LCK, MAPK8, MICAL2, MIER3, NRIP1, PGM3, PIK3C3, RAB18, RAD52, RCAN1, SDR16C5, SFMBT1, SIN3B, SMARCD1, TP53, YWHAZ, ZKSCAN5

Column: DataSheet5.xlsx-DEGs_ontology-Unnamed_285
Caption: Click here for additional data file
Genes (24): ALOXE3, CRKL, DNAJB9, DNMT3B, DUSP10, EGR4, HDAC2, IRF3, LCK, MAPK7, MDM2, METTL13, MIER2, NSMCE3, PDE5A, PPP1R13L, PTPRB, RAB14, SEC24B, SMARCA1, TGFBR1, TRAF3, TRIM11, ZNF425

Column: DataSheet5.xlsx-DEGs_ontology-Unnamed_286
Caption: Click here for additional data file
Genes (25): ADAMTS1, ARPC2, BAIAP2L1, BIRC5, DGCR8, DNAJB6, E2F2, FOXF2, HDAC3, LRP5, MAGED1, MBTPS1, PCBP1, PMEPA1, RAB18, RASA1, RUNX2, SEC24A, SIN3B, SMARCA2, SOS2, TGFBR2, TRAF6, ZKSCAN4, ZNF658

Column: DataSheet5.xlsx-DEGs_ontology-Unnamed_287
Caption: Click here for additional data file
Genes (25): ADAMTS6, AKT1S1, CCDC187, CCNA2, CDK1, DNMT3B, E2F3, EREG, GALNT2, HLTF, IRF1, LCN2, MYH9, OPHN1, RAB19, RBBP4, SEC24B, SMARCD3, TRERF1, TTK, VPS72, XRCC5, YAF2, ZBTB1, ZNF302

Column: DataSheet5.xlsx-DEGs_ontology-Unnamed_288
Caption: Click here for additional data file
Genes (25): BCL2, CAT, DHX36, DNMT3B, DSG2, EIF5B, GALNT1, LATS1, LBR, MDGA1, MDM4, NRIP1, NUP50, PIK3R3, PPM1D, ROCK1, SEC24A, SKIL, SLC37A4, SMARCA1, SMARCA4, SRF, THAP1, TNFSF10, VHL

Column: DataSheet5.xlsx-DEGs_ontology-Unnamed_289
Caption: Click here for additional data file
Genes (24): ADAMTS6, ATP6V1G1, BIRC5, DNAJB9, FNIP1, HIP1R, HNRNPLL, LRRFIP1, MIER1, MNAT1, PIK3C3, PPM1A, RNF182, ROCK2, RUNX1, SMARCA2, SNW1, SOCS4, SPON2, TOB2, TXNRD1, VBP1, ZBTB48, ZNF641

Column: DataSheet5.xlsx-DEGs_ontology-Unnamed_290
Caption: Click here for additional data file
Genes (25): ACTN1, ACTR3, BIRC6, CEBPG, CMAS, CNOT8, COMMD10, CYP51A1, DTNBP1, E2F2, FNIP2, FUBP3, GPX2, HIVEP1, NIF3L1, PDE5A, PPM1B, SMARCA4, SNRPA1, SRC, THBS1, TPP2, ZBTB2, ZKSCAN1, ZNF641

Column: DataSheet5.xlsx-DEGs_ontology-Unnamed_291
Caption: Click here for additional data file
Genes (25): ACTR2, ARFGAP3, CAMK2G, CCNF, CREB1, CREBRF, CXXC1, CYP27B1, DACT1, E2F3, HPSE, ITGA6, MBOAT2, NUP54, PAQR3, PLXNA4, PTHLH, RAB10, SNW1, SOS2, SRF, THAP7, ZBED2, ZNF75D, ZNF775

Column: DataSheet5.xlsx-DEGs_ontology-Unnamed_292
Caption: Click here for additional data file
Genes (24): CCDC187, CCP110, CSNK1E, DDHD1, ID2, IRF6, KLF10, LATS2, LRP5, MAP2K6, MAPK3, MOSPD2, MYO1E, OSBPL1A, PDCD6IP, RABGGTB, RNF2, TMBIM6, TP73, TRIB3, VHL, ZBED1, ZNF774, ZNF827

Column: DataSheet5.xlsx-DEGs_ontology-Unnamed_293
Caption: Click here for additional data file
Genes (25): ADD3, ADRA2C, BIRC2, CSRNP1, EREG, ESRRA, EZR, FASTKD4, FNIP1, HIVEP2, ID3, KEAP1, KSR1, LTB, MBTPS1, NECAP2, NLRC5, NPC1, PDCD10, RAD9A, ROCK1, SGPP2, TGIF1, XAF1, ZFP90

Column: DataSheet5.xlsx-DEGs_ontology-Unnamed_294
Caption: Click here for additional data file
Genes (25): BIRC3, CALR, CHUK, CRK, CSNK2B, CSRNP2, CTDSP1, DNAJB2, FNIP2, FOXK2, GNA13, GOLGA2, KLF11, LYAR, MYD88, PPM1A, RAB14, RANGAP1, ROCK2, SGPP1, STC2, TP53, TXNRD1, ZNF772, ZNF782

Column: DataSheet5.xlsx-DEGs_ontology-Unnamed_295
Caption: Click here for additional data file
Genes (25): CAMK2G, CHTOP, CSRNP3, DHX36, DLL4, EIF4G2, FOXK1, HDAC2, HERC2, KLF12, LCK, PARD6B, PIKFYVE, RAB18, RAD23B, RCOR3, RPL23A, SOS2, SPATA13, SRC, TFDP2, VWF, ZBED4, ZFPM1, ZNF771

Column: DataSheet5.xlsx-DEGs_ontology-Unnamed_296
Caption: Click here for additional data file
Genes (24): BCL2L1, BET1L, BIRC2, BRPF3, CITED2, CTDSP2, CYP24A1, DAG1, MAPK14, MAPK3, MIER1, MLLT3, PARD6A, PRKAA1, RBBP4, RCOR2, SRF, TGIF2, TRIB3, TSHZ3, VPS37C, ZBED3, ZNF517, ZNF770

Column: DataSheet5.xlsx-DEGs_ontology-Unnamed_297
Caption: Click here for additional data file
Genes (23): ARFGAP2, ARL13B, BARX2, BIRC5, BRCA1, DNAJA4, EGR1, EIF4G1, ERBB3, HDAC3, MAGED1, MBTPS1, NRG1, NUP58, PCBP2, PEX2, POLR3GL, PPP1R13B, RAB14, RAP1GDS1, SLC2A4RG, TRIB1, TRIM26

Column: DataSheet5.xlsx-DEGs_ontology-Unnamed_298
Caption: Click here for additional data file
Genes (24): BIRC3, BTRC, CDC73, CLMN, DNAJA2, ITGB1, LRP6, MOSPD2, OXSR1, PFDN1, PTP4A2, RCOR1, SRC, TNFRSF10B, TP53, TRA2B, TXNRD1, VAPA, VPS37A, WASL, WWTR1, ZBED1, ZBTB1, ZNF514

Column: DataSheet5.xlsx-DEGs_ontology-Unnamed_299
Caption: Click here for additional data file
Genes (24): ADD3, ADORA2B, BIRC6, EGR2, EPHA2, HSP90AB1, ITGA5, LAMA5, NHS, PPP3CA, RBBP4, RBM12, RPL23A, SCD, SIN3B, SKP2, TAF9, TNFRSF10A, TNRC6A, TP53INP1, TP73, TWIST2, VPS37B, YWHAZ

Column: DataSheet5.xlsx-DEGs_ontology-Unnamed_300
Caption: Click here for additional data file
Genes (24): CBL, CSRNP1, ERBB2, FBXO32, FBXO9, GNA13, GPD1L, GRB7, ITGB5, MAPK14, MLX, PATZ1, PIK3C3, PPP1R13L, RANGAP1, RTF1, RTN4RL1, SLITRK5, TNRC6B, TP53INP2, USP14, XBP1, ZFP90, ZNF510

Column: DataSheet5.xlsx-DEGs_ontology-Unnamed_301
Caption: Click here for additional data file
Genes (23): ALG8, B4GALT7, CSRNP2, DGCR8, DNAJA4, EGR3, ETV5, HTATIP2, LPIN1, LRP8, NFKB1, NTSR1, PARD6B, PTK2B, RALA, SMARCD1, SNAP23, TIRAP, TMEM87A, TP53INP1, TRAF3, ZBTB2, ZNF503

Column: DataSheet5.xlsx-DEGs_ontology-Unnamed_302
Caption: Click here for additional data file
Genes (23): ALAD, B4GALT5, CDK9, CEBPD, COG8, CSRNP3, CYP27B1, DNAJA2, DUSP22, EGR1, EGR4, EPAS1, IL11, LPIN3, PARD6A, PPM1B, PRKAA1, PTK2B, STOM, THBS1, TRAF6, YAF2, ZNF746

Column: DataSheet5.xlsx-DEGs_ontology-Unnamed_303
Caption: Click here for additional data file
Genes (23): ALG9, ARL13B, BIRC5, BRCA1, BUB3, CEBPB, CNOT4, E2F2, ETV7, FOXF2, LBR, MALT1, NCOA2, NLRC5, PRKAA1, RAN, RRAD, TFDP2, TNRC6A, VHL, VPS72, WWTR1, ZNF827

Column: DataSheet5.xlsx-DEGs_ontology-Unnamed_304
Caption: Click here for additional data file
Genes (22): CDK8, COG5, E2F3, EAF2, ETF1, HDAC2, HSPD1, LPAR1, MIER3, PIK3CA, PPM1A, PPM1L, PTPRK, RNF7, SETDB2, SH2B3, SREBF1, TNRC6B, TRA2B, TRIM69, WASF2, ZNF641

Column: DataSheet5.xlsx-DEGs_ontology-Unnamed_305
Caption: Click here for additional data file
Genes (21): ADORA2B, CBL, CDK7, CLASP2, E2F4, E2F7, EDN1, GPX2, HDAC3, IL36G, IMPACT, ITGAV, MAPK8, MICAL2, MIER2, NAT14, NHS, NSMCE3, ROCK1, TGFA, TOP1

Column: DataSheet5.xlsx-DEGs_ontology-Unnamed_306
Caption: Click here for additional data file
Genes (20): ACTR3, BIRC2, COG4, DMBX1, E2F7, ERBB3, IL33R, MAPK3, MIER1, NRG4, PARP1, PIK3R3, ROCK2, SFPQ, SLITRK5, SMARCA1, SMARCD3, TCFL5, ZFP69, ZNF75D

Column: DataSheet5.xlsx-DEGs_ontology-Unnamed_307
Caption: Click here for additional data file
Genes (21): ACTR2, BIRC3, ERBB2, HIVEP1, LCK, MAPK8, MST1R, NCOA6, NSMCE2, NTRK2, PARP14, PTK2B, RABGGTB, RGCC, RNF20, SMARCA2, SRC, SUFU, TAF9, TRAF6, TRIM44

Column: DataSheet5.xlsx-DEGs_ontology-Unnamed_308
Caption: Click here for additional data file
Genes (21): APH1B, CDK6, COG3, CRY1, CXXC1, E2F8, IGF2BP1, KDM4C, MAPK7, PUM1, RNF7, SEC22C, SMARCA4, STOM, TCF7L2, TFE3, TRAF3, TRIM62, UIMC1, ZBED2, ZFP90

Column: DataSheet5.xlsx-DEGs_ontology-Unnamed_309
Caption: Click here for additional data file
Genes (21): BNIP2, BUB3, CDK5, CHUK, COG2, FURIN, IL18, KDM4C, LCOR, MLX, MLXIP, PATZ1, PCDH7, PPM1A, PPM1D, RAB1A, RACGAP1, S1PR1, SMARCA2, SNW1, TRAF6

Column: DataSheet5.xlsx-DEGs_ontology-Unnamed_310
Caption: Click here for additional data file
Genes (20): ACVR1B, BIRC6, CD38, CNBP, DHX34, DTX3L, HDAC2, HLA-B, ID2, LIMK2, LYAR, MCPH1, PPM1D, PTK2B, PUM2, RHEB, RNF20, TFDP2, TFEB, VHL

Column: DataSheet5.xlsx-DEGs_ontology-Unnamed_311
Caption: Click here for additional data file
Genes (20): BBS7, CDK2, CEBPA, CNBP, CSNK1D, FYN, HDAC9, ID3, LIMK1, NAP1L1, PARP10, PIK3C3, RCE1, RNASET2, SEC23A, TTL, WASF2, XRCC5, ZFY, ZNF517

Column: DataSheet5.xlsx-DEGs_ontology-Unnamed_312
Caption: Click here for additional data file
Genes (21): BAIAP2, BAK1, BCL11A, BIRC5, CALR, CEBPB, CLASP2, CRK, GBP2, HDAC3, HDAC7, HTATIP2, IRX3, KCNAB2, MDM2, OCLN, PAG1, PPRC1, SOD2, THBS1, YOD1

Column: DataSheet5.xlsx-DEGs_ontology-Unnamed_313
Caption: Click here for additional data file
Genes (21): ALG1, CDC42BPA, EGR1, EIF4E, FOXJ3, FUBP3, GADD45A, HDAC2, MAPK3, MEIS2, PPM1F, RBBP4, RCOR3, SLC24A1, SREBF1, TIRAP, TOX2, UHRF2, ZNF514, ZNF622, ZNF658

Column: DataSheet5.xlsx-DEGs_ontology-Unnamed_314
Caption: Click here for additional data file
Genes (21): ANK1, CDK1, CEBPB, CXXC1, EPOR, FOXJ2, HDAC3, ID2, ITGA5, MAPK14, NCOA2, NR5A2, RCOR2, RNF2, RNF20, SETDB2, SH2B3, TNFRSF1A, VHL, WWTR1, ZNF749

Column: DataSheet5.xlsx-DEGs_ontology-Unnamed_315
Caption: Click here for additional data file
Genes (21): CAMK2G, CDC5L, EGR2, FMNL3, FOXK2, FUBP1, HDAC2, KDM4C, MDM4, MEIS1, NCOA7, PPM1B, PPM1G, RRAGA, SLC2A4RG, SMARCA2, SNCA, TP53INP1, ZBTB46, ZHX3, ZNF510

Column: DataSheet5.xlsx-DEGs_ontology-Unnamed_316
Caption: Click here for additional data file
Genes (21): ARHGEF2, AURKA, CALR, CDC34, EGR3, FOXD1, FOXK1, GBP1, KLF4, MNAT1, MOSPD1, PCDH7, PKM, RBBP8, RCOR1, REST, SEC23A, SEMA4D, SLC4A7, SMARCD1, TRERF1

Column: DataSheet5.xlsx-DEGs_ontology-Unnamed_317
Caption: Click here for additional data file
Genes (21): CNOT8, FMNL1, FURIN, GBP4, GTF2A2, HNRNPAB, LIMK2, MAPK8, MYO1C, NCOA6, PIK3CA, PRKAA1, SLC2A4RG, SLPI, SMARCA4, STYK1, TLR3, TP73, YES1, ZBTB45, ZNF746

Column: DataSheet5.xlsx-DEGs_ontology-Unnamed_318
Caption: Click here for additional data file
Genes (21): CD109, CEBPB, CSRNP1, CXXC5, DNAJA2, E2F4, EGR4, FMNL2, HDAC3, HIP1R, KLF2, LCK, LIMK1, SNW1, TP53INP2, TP73, TRIM45, TTL, YAP1, ZFY, ZNF775

Column: DataSheet5.xlsx-DEGs_ontology-Unnamed_319
Caption: Click here for additional data file
Genes (20): APLN, BAIAP2, CFLAR, CITED2, CSRNP2, ERBB2, FOXC2, GREB1, GTF2A2, HDAC9, ID2, MAPK3, NEURL1, POLR2H, ROCK1, THSD4, TOX4, TRAF3, VDAC1, ZNF774

Column: DataSheet5.xlsx-DEGs_ontology-Unnamed_320
Caption: Click here for additional data file
Genes (20): ASXL1, CDC42BPA, CEBPD, CSRNP3, DNAJC5, FOXC1, GOLPH3, HDAC2, HDAC7, KDELR3, MAGED4, PTK2B, PTK6, PTPN1, PTPN6, RAD9A, RFFL, RNF2, RSF1, TOX2

Column: DataSheet5.xlsx-DEGs_ontology-Unnamed_321
Caption: Click here for additional data file
Genes (19): BRCA1, DLL4, FYN, HDAC3, ID3, KLF7, KRAS, MAPK14, NR5A2, PTK2, PTPN11, RAB21, REST, ROCK2, SATB2, TP53, TRAF6, ZNF500, ZNF772

Column: DataSheet5.xlsx-DEGs_ontology-Unnamed_322
Caption: Click here for additional data file
Genes (20): CALR, DOT1L, E2F7, FMNL3, KLF6, MAPK6, MTA1, OBSL1, PIWIL2, PTPN12, RAB26, ROBO1, SLC25A33, SLTM, SMARCA4, SMARCD3, SRC, TMBIM1, UFM1, WASL

Column: DataSheet5.xlsx-DEGs_ontology-Unnamed_323
Caption: Click here for additional data file
Genes (20): AATF, ANLN, E2F8, FNIP2, IL1B, KLF5, L3MBTL2, MAPK14, NEURL1, P2RY2, POLR1D, PTPN2, RBBP4, RCOR3, RELA, SLC4A7, SRC, SUFU, VPS4B, ZNF771

Column: DataSheet5.xlsx-DEGs_ontology-Unnamed_324
Caption: Click here for additional data file
Genes (20): BIRC5, BNIPL, CXXC1, FMNL1, LRP5, MAPK3, MLX, N4BP2L2, NCOA7, NRN1, POLR2L, RAB23, RCOR2, RELB, SNW1, SPRY2, TCERG1, TNIP2, ZNF749, ZNF770

Column: DataSheet5.xlsx-DEGs_ontology-Unnamed_325
Caption: Click here for additional data file
Genes (17): CCNK, CTSH, DCUN1D5, DMBX1, DNAJB4, EIF4H, FMNL2, FURIN, ID2, PDCD4, PIK3C3, PPP1R13B, PTPN1, PTPN6, RCOR1, RXRB, ZNF780B

Column: DataSheet5.xlsx-DEGs_ontology-Unnamed_326
Caption: Click here for additional data file
Genes (18): ATE1, CD36, CDC73, ERCC5, HDAC9, ID3, LMAN2L, MLLT3, NRIP1, PPP3CA, PTPN9, RAB29, RXRA, SMARCB1, SNRPA1, TENM2, TXNRD1, YAP1

Column: DataSheet5.xlsx-DEGs_ontology-Unnamed_327
Caption: Click here for additional data file
Genes (18): BEND3, CCNC, CITED2, CRK, EPAS1, ERMAP, FEM1C, FOXC2, HSF1, METAP1D, NAA16, PPM1D, PTPN11, PTPN6, RGL2, SIN3B, SUFU, THSD4

Column: DataSheet5.xlsx-DEGs_ontology-Unnamed_328
Caption: Click here for additional data file
Genes (18): ACTB, APBB2, DCAF11, DCUN1D3, FOXC1, HDAC7, HDAC9, KLF4, MAGEF1, MLX, NAA15, NCOA2, PPP1R13L, RCOR1, SOS2, TAF13, TRIM38, ZNF746

Column: DataSheet5.xlsx-DEGs_ontology-Unnamed_329
Caption: Click here for additional data file
Genes (18): BBS7, BCAR1, BIRC2, CDC42BPG, DCUN1D4, DNMT3B, EIF4E, FNIP1, HDAC7, IL33, LRP6, LTBR, NRP1, PRMT5, RSF1, SOX2, SPINDOC, ZNF619

Column: DataSheet5.xlsx-DEGs_ontology-Unnamed_330
Caption: Click here for additional data file
Genes (17): BRCA1, EIF5A2, FIP1L1, FNIP2, FOXD1, HTATIP2, LIMK2, NPM1, PTPN4, PTPRU, RPS6KA3, SATB1, TPT1, TRIM56, UBTF, UGGT1, ZNF616
